Gene lists read by software from the paper's tables and supplementary files (Rummagene). Names were converted to human gene symbols, whatever the organism studied; row order is not kept.

Genes (5): ECE1 FGF12 HIF1A LMNTD2 PPHLN1
Column: LIO2-9-e1233.nxml-TABLE_1-Name

Paper: PMC10960243
